Source: Rummagene, which extracts columns of genes from supplementary tables. Genes are given as human symbols even where the study used another organism, and not in the table's order.

Genes (222): POSTN, AKR1B10, ABI3BP, TWIST1, IGFBP7, KIF12, DCN, MXRA7, DLX5, TGFBI, KCNMA1, STRA6, FSTL1, NID2, FBLN5, DDR2, ETV4, SRGN, S100A9, SERPINE1, SNURF, CALCR, TMEM119, TMEM26, ITGBL1, NEK9, MMP2, RAB30, PAPPA, TRIP6, COL6A3, AKR1B15, ADAMTS1, CCDC33, EPAS1, AXL, LCN2, CDSN, DSE, KLHL4, COL4A2, JCAD, COL8A1, ATP10A, CCN1, PTPRM, KRT34, BST1, IFFO1, KRTAP1-1, FGF18, LDHB, S100A8, LOXL2, IGFBP3, NR4A2, CTHRC1, TMEM45A, TAGLN, KLK11, VEGFC, SCGB2A1, CNN3, WNT11, NPR3, EDIL3, G0S2, ACOX2, MCAM, MFAP2, COL3A1, THBS2, DLX2, EGR1, WNT5A, COL1A2, RASD1, ADAMTS4, DKK3, MXRA8, HAS1, SH3PXD2A, FNDC1, SPOCK1, HOXA9, ZEB1, LMCD1, HHIPL1, SPOCD1, CDIP1, COL4A1, INHBA, CDH13, PLAC9, C1S, COL6A1, SERPINF1, HEG1, SELENOP, LTBP2, OPLAH, UGT2B15, GNG11, CNN1, MAP1A, SERPINE2, VIM, LRATD1, CD248, BCAT1, TIMP3, NIBAN1, MT-CO1, ENC1, EGR3, TENM2, MMP14, MSN, C3, FBXL7, GREM1, MYLK, ISLR, ACTA2, GABRE, HAS2, ANXA1, NT5E, KRT32, PAMR1, EMP1, PGF, NNMT, SEMA5A, SMO, NREP, CHAC1, PDGFC, CDH2, TNFRSF10D, THY1, MYL9, WNT5B, SPRY4, NDN, DAB2, DPYSL3, ADAMTSL1, RPS4Y2, EFEMP2, SCRG1, SLC14A1, PTX3, RUNX2, CFH, CCDC80, CSPG4, MGAT1, FAP, LIMS2, TCEAL8, SIGMAR1, BHLHE40, ABCC3, KRTAP1-5, MFAP4, TGFBR3, PTGDS, S100A12, HSPB2, AKT3, SCG5, CLMP, SRPX2, RAMP3, GSTP1, ANTXR2, ITGA11, TM4SF1, UCHL1, TCF4, PRRX1, TPM2, RAB34, LOC728392, P3H2, PDGFRB, RPS4Y1, PLAU, CPNE5, SACK1A, YPEL1, COL5A2, CALD1, KLHDC7B, RECK, TNC, SLIT3, PLXNC1, LOX, CAVIN3, SPARC, SSC5D, TRPV2, HLA-B, NRG1, PLPP4, PRX, FN1, LAYN, CRYAB, GREM2, RCN3, COL1A1, MFAP5, GPX1, HAPLN1, C4B, COX7A1, CDH11, NID1, TGM2
Column: oncotarget-06-39307-s002.xlsx-ps__1_vs__3-Unnamed_2
Caption: total of 253 mRNA species was changed by ≥2-fold in the presence of MSCs (**Supplementary Table S2**)

Genes (10): TMEM26, KLK11, UGT2B15, RAB30, KIF12, KLHL4, RAMP3, SELENOP, FGF18, TGFBR3
Column: oncotarget-06-39307.nxml--gene
Caption: of independent cRNA microarray experiments comparing the transcripts of MCF-7/MSC co-cultures (ratio: 50 to **1**)  Relative expression of selected MSC/CAF-responsive genes in MCF-7 cells under different conditionsKLHL4SEPP1TMEM26TGFBR3RAB30FGF18KLK11UGT2B15KIF12RAMP3YPEL-1

Paper: PMC4770774
